Paper: PMC9518293
Source: Rummagene, which extracts columns of genes from supplementary tables. Genes are given as human symbols even where the study used another organism, and not in the table's order.

Column: IPHB_60_2106250.nxml--Gene_name
Caption: 227 target genes of these potential compounds were collected after eliminating the repetitive genes (**Table 4**)  Target genes of SSJZF active compoundsHTR2AADRA1AADRA1BADRB1ADRB2DRD1GABRA3GABRA1CHRM1CHRM2CHRM3CHRNA2NCOA2RXRASLC6A3SLC6A2ADH1BADH1CGene nameGABRA2PTGS2ACHEDPP4GABRA6TOP2CALM1katAESR1HSP90AA1HAS2PRKACAPTGS1NR3C2ARCA2F7CCNA2ESR2GSK3BIGHG1MAPK14PPARGCHEK1SCN5APRSS1OPRM1SLC6A4AKR1B1PKIAADRA1DNCOA1CYP101A1fhuAMAOBIL1BIL6PGFTNFGRIA2FABP5NFATC1APODBAXBCL2AHRCASP3CRK2TP53CYCSEGLN1CCNB1HIF1AIGFBP3MMP9MPOAKT1RELAMMP2CASP7CASP8CASP9CTNNB1CAV1CYP1A2Cyp2b1CYP3A4GJA1HMOX1MMP1MYCvalidatedMMP10JUNPGRGABRA5MAP2CHRM4NR3C1ABCC2CDKN1APLA2G4AFASNNR1I2MTORcobTCDC2GSTA1GSTA2GSTM1GSTM2GSTP1CXCL8NFKBIACASP1IFNGADCYAP1ADH1AnprSELEF11RMT2ANCF1KCNMA1AHSA1AKR1C3ALOX5CYP1A1CYP1B1IKBKBICAM1MAPK8NR1I3ADRA2AADRA2BACTBHNF1AHNF4AUCP2PCNAINSRRXRGADCY2APPBIRC5BCL2L1CD40LGtopATOP2AMDM2EGFRCCND1METMCL1IL10IL2IL4MAPK1PTGES3GOT1HMGCRADIPOQAKR1C1BADCES1LDLRMTTPMAPK3ABCC1SOAT2SREBF1UGT1A1CREB1EPHB2CD163SCDNTRK2DNPEPBDNFCRPCITED1crn-7CCKCETPEDN1GCGENPEPINSLPLUCP3GAP43TEP1NGFEIF6HSPA5ACACAABCG2CCL2CXCL10CXCL11CXCL2CTSDCOL1A1COL3A1gyrBDUOX2SULT1E1ELK1HSF1HSPB1NKX3-1CHUKIRF1IL1ANQO1PORNFE2L2ODC1PTGER3CLDN4MAOACTRB1LTA4HBACE1PRKCDKDR
Genes (210): DPP4, ADH1C, GABRA5, CASP7, MMP2, CASP3, GSTM1, HMOX1, ALOX5, ESR2, PRKCD, PTGER3, CCND1, MYC, MET, IL10, LDLR, CTNNB1, EDN1, NQO1, GSTA1, ABCG2, PTGS1, NKX3-1, FASN, APOD, CCK, NCF1, INSR, ADCY2, MAPK3, SLC6A4, F7, ENPEP, PCNA, IKBKB, RXRA, OPRM1, MMP9, DUOX2, BIRC5, CRP, PGR, CREB1, ACTB, IL2, CA2, IL4, APP, GSTA2, SELE, ABCC2, KCNMA1, MAP2, ADRA1A, MTOR, SCN5A, CASP8, NGF, BCL2, MAPK14, ADH1A, NFKBIA, NCOA2, CYCS, CASP9, ADRA2A, CCNA2, NR1I3, HAS2, SCD, IL1B, GABRA1, ACACA, KDR, MMP1, EIF6, COL1A1, PTGS2, CCL2, AKT1, ADRA1B, EGLN1, HMGCR, PRKACA, NTRK2, NFATC1, NR3C1, SREBF1, CLDN4, IGFBP3, CXCL10, SLC6A2, POR, GRIA2, COL3A1, PKIA, UCP2, PLA2G4A, CCNB1, HNF4A, CHRNA2, MDM2, HSF1, MAPK8, PPARG, TP53, CETP, NCOA1, GOT1, NR3C2, ELK1, GABRA6, EGFR, ACHE, TOP2A, INS, ADRA1D, HNF1A, AR, LPL, GABRA2, ADRB1, MAOA, CHRM2, RELA, MPO, CHRM4, CYP1A2, TEP1, MTTP, CXCL8, TNF, CTRB1, HSPB1, CDKN1A, NR1I2, DRD1, RXRG, CD40LG, CYP1A1, MAPK1, CYP1B1, PGF, EPHB2, GJA1, UGT1A1, GSTP1, SOAT2, BCL2L1, HSP90AA1, ADRB2, ADH1B, ODC1, PTGES3, CALM1, CD163, ESR1, AHR, CAV1, HTR2A, HIF1A, BACE1, ABCC1, UCP3, MMP10, ADIPOQ, BDNF, ADCYAP1, ICAM1, BAX, AKR1C3, F11R, NFE2L2, FABP5, GSK3B, CHUK, ADRA2B, CHRM3, PRSS1, CITED1, MAOB, JUN, AKR1B1, AKR1C1, CYP3A4, HSPA5, SLC6A3, CHRM1, IFNG, CXCL11, CXCL2, SULT1E1, IL1A, DNPEP, CTSD, LTA4H, AHSA1, MCL1, IL6, CHEK1, GCG, GABRA3, MT2A, IRF1, CES1, GSTM2, CASP1, GAP43, BAD
